Paper: PMC7257240
Source: Rummagene, which extracts columns of genes from supplementary tables. Genes are given as human symbols even where the study used another organism, and not in the table's order.

Column: 12974_2020_Article_1850.nxml--Gene
Caption: GAPDHIL-1βIL-6IL-4IFN-γCD4IL-13
Genes (5): IL13, CD4, IL4, GAPDH, IL6
